Paper: PMC10542403
Gene lists read by software from the paper's tables and supplementary files (Rummagene). Names were converted to human gene symbols, whatever the organism studied; row order is not kept.

Column: Table_1.XLSX-Supplementary_Table_1-Supplementary_Table_1_Intellectual_disability_panel
Caption: (WES) and next-generation sequencing (a total list of 42 ID-implicated genes is displayed in **Supplementary Table 1**)  Click here for additional data file
Genes (6): DHTKD1 KCNJ10 NIPBL RNF135 TNPO2 WDR81

Column: Table_1.XLSX-Supplementary_Table_1-Unnamed_1
Caption: (WES) and next-generation sequencing (a total list of 42 ID-implicated genes is displayed in **Supplementary Table 1**)  Click here for additional data file
Genes (6): PEX6 PLEC SCN1A SLC6A2 TNXB VWF

Column: Table_1.XLSX-Supplementary_Table_1-Unnamed_2
Caption: (WES) and next-generation sequencing (a total list of 42 ID-implicated genes is displayed in **Supplementary Table 1**)  Click here for additional data file
Genes (6): ARHGEF15 DNAH1 FCSK NSMF PNPLA8 SYNE2

Column: Table_1.XLSX-Supplementary_Table_1-Unnamed_3
Caption: (WES) and next-generation sequencing (a total list of 42 ID-implicated genes is displayed in **Supplementary Table 1**)  Click here for additional data file
Genes (6): ABCB7 CAPN15 NSD2 SH2B1 SMARCC2 SPTBN4

Column: Table_1.XLSX-Supplementary_Table_1-Unnamed_4
Caption: (WES) and next-generation sequencing (a total list of 42 ID-implicated genes is displayed in **Supplementary Table 1**)  Click here for additional data file
Genes (6): AIRE COL5A1 DHX37 MUC1 RERE SLC19A2

Column: Table_1.XLSX-Supplementary_Table_1-Unnamed_5
Caption: (WES) and next-generation sequencing (a total list of 42 ID-implicated genes is displayed in **Supplementary Table 1**)  Click here for additional data file
Genes (6): CUL7 LRPPRC MAGI2 NLRP1 RHOBTB2 TSHZ1

Column: Table_1.XLSX-Supplementary_Table_1-Unnamed_6
Caption: (WES) and next-generation sequencing (a total list of 42 ID-implicated genes is displayed in **Supplementary Table 1**)  Click here for additional data file
Genes (6): CHMP1A FAM111B FANCL KCNK9 MTOR ZFYVE27
